Paper: PMC4772087
Source: Rummagene, which extracts columns of genes from supplementary tables. Genes are given as human symbols even where the study used another organism, and not in the table's order.

Column: srep22172-s3.xls-Sheet1-Unnamed_1
Caption: Supplementary Table S5
Genes (76): CDKN2B, CHD4, CAMTA1, CBFA2T3, CALR, CREB1, CCND1, CSMD1, COX6C, CNOT3, COL14A1, CDC73, CDK4, CRTC3, KLF6, CIITA, CLTC, CRLF2, CHN1, CBLB, CBFB, CDKN1A, CRKL, CD79A, CIC, CLTCL1, CYP2C19, CHCHD7, CHD2, CEBPA, CREBBP, CDK12, CD74, CSF3R, CPAMD8, CTCF, CTNNB1, CCND2, CD274, CREB3L1, CD19, CD79B, CDH11, ACKR3, PDCD1LG2, CDH10, CDKN2C, CDKN1B, CUL3, CDKN2A, CREB3L2, CDH1, CDK6, CSF1R, CARS1, CYLD, CBL, CTNNA1, CCDC6, CBLC, CHEK2, RUNX1T1, COL1A1, CACNA1D, CCND3, CASP8, CDX2, CCNB1IP1, CHIC2, CSMD2, CHEK1, CCNE1, CARD11, CANT1, CSMD3, CDK8

Column: srep22172-s3.xls-Sheet1-Unnamed_2
Caption: Supplementary Table S5
Genes (79): FBXW7, FGFR2, FAT3, ERCC4, DDB2, ESR1, ELK4, EPHA7, FGF19, DDX6, CEP43, DNMT3A, FGF14, ERBB4, ELN, FAS, ACSL6, EPHB1, FANCE, FEV, EML4, FBXO11, DDR1, ERCC2, EZH2, FAT1, FGF6, ECT2L, DAXX, EXT2, EGFR, DEK, DDR2, EPHA3, ELF4, EWSR1, EZR, EPS15, FANCL, EBF1, TENT5C, ERG, DOT1L, DDIT3, DNM2, FANCD2, FGF23, AMER1, ERCC5, DDX10, MECOM, ERCC3, ERC1, FANCC, ETV6, ETV1, FGF3, FGF4, FCGR2B, EXT1, ELL, EPHA5, FGFR1, FANCA, FANCG, ETV5, FGF10, ERBB3, FANCF, ERRFI1, DUX4, EP300, DICER1, CCDC6, EIF4A2, DDX5, ERBB2, FAM135B, ETV4

Column: srep22172-s3.xls-Sheet1-Unnamed_3
Caption: Supplementary Table S5
Genes (78): MNX1, ADGRA2, GNAQ, GRIN2A, HMCN1, KDSR, GNA11, FHIT, FLG, HNRNPA2B1, FRS2, GOPC, HLA-B, H3C2, HRAS, MROH2B, HEY1, GID4, GSK3B, HOXD13, GOLGA5, GABRA6, HOOK3, HOXA13, HOXA11, GNAS, FLT4, H3-3A, ARHGAP26, FUBP1, FLI1, GLI1, FIP1L1, FSTL3, GAS7, HOXD11, HNF1A, GATA3, H3-3B, FUS, GATA1, GNA13, CLP1, FOXA1, GABRB3, GATA4, HGF, GATA6, HDAC9, FOXP1, SPECC1, FGFR4, HSD3B1, GATA2, HERPUD1, HIP1, GRM3, FH, FLCN, FOXO1, GMPS, HOXC13, HLF, HMGA1, FNBP1, GPHN, HSP90AA1, H4C9, HOXC11, GPC3, FGFR3, FLT1, FOXL2, HNF1B, FLT3, FOXO3, HMGA2, HOXA9

Column: srep22172-s3.xls-Sheet1-Unnamed_4
Caption: Supplementary Table S5
Genes (77): INHBA, IDH1, KTN1, KIF5B, SMAD4, ITGA4, JAK1, IKBKE, LZTR1, IL6ST, LRP1B, LMO1, MAML2, LMO2, IL7R, AFF3, KLF4, IGF1R, LRP2, IRF2, IGK, HSP90AB1, LRIG3, MAFB, KAT6A, LHFPL6, IRF4, LAMA1, IKZF1, IGL, KDM5A, KMT2C, LYL1, LCP1, KMT2A, MAP2K1, MAP2K2, IRS2, KRAS, LASP1, KEL, IL6R, KMT2D, LYN, IL2, KLHL6, KDM5C, KLK2, IL21R, KDR, IDH2, MAF, ADGRL3, LPP, LRP1, LCK, INPP4B, MAGI2, IGF2, KIAA1549, FCRL4, KIT, IRS1, JUN, ITK, KCNJ5, JAK2, KDM6A, KCNB2, KEAP1, JAZF1, LIFR, MALT1, HYDIN, JAK3, HSP90AA1, TET1

Column: srep22172-s3.xls-Sheet1-Unnamed_5
Caption: Supplementary Table S5
Genes (73): MED12, CRTC1, NCOR1, MLLT10, FOXO4, MYH11, KMT2A, MET, MEN1, MITF, NR4A3, NF1, NFKBIA, MPL, MUTYH, NIN, NTRK1, NF2, MSI2, MAP3K1, MRTFA, MLF1, MYD88, MCL1, NFKB2, MYCL, AFDN, AFF1, NACA, NFE2L2, MSH6, NONO, MUC1, MRE11, MYH9, MTOR, NRAS, MAP2K4, MUC6, MTCP1, NCOA2, NFIB, MDN1, NCOA1, NPM1, MN1, MSH2, MAX, MLH1, NCOA4, MYB, NDRG1, MSN, NOTCH2, NOTCH1, MDM2, NKX2-1, MYC, MECOM, NOTCH3, NT5C2, NSD1, MLLT1, MLLT6, MEF2B, MAP3K4, MLLT3, MYCN, MDM4, NAV3, KMT2C, KAT6B, NOTCH4

Column: srep22172-s3.xls-Sheet1-Unnamed_6
Caption: Supplementary Table S5
Genes (78): NUTM2A, PKHD1, NUP98, PTK2, PTPA, NUMA1, PHOX2B, PCSK7, PSIP1, PAFAH1B2, PLCG2, PCLO, POU5F1, PRSS8, PML, PKHD1L1, PIK3C2B, PER1, PRKAR1A, PRCC, POT1, PAPPA2, PRDM16, PIK3R1, POLD1, NUP214, PPP1R3A, POU2AF1, PCM1, PDGFRB, PAX8, PAX7, PHF6, NUP93, PALB2, PDK1, PRKN, PTEN, PBRM1, OMD, POLE, SEPTIN5, PMS1, PAX3, PIK3CB, PDGFRA, PTPRC, PAX5, PIM1, P2RY8, PRDM1, PPP2R1A, PTPN11, PTCH1, PIK3R2, PRF1, PICALM, PIK3CA, NTRK3, PRKDC, PLAG1, PRKCI, PDGFB, PREX2, PIK3CG, PDE4DIP, OLIG2, PBX1, NUTM2B, PDCD1LG2, PRRX1, PRSS1, PMS2, PAK3, NTRK2, PCDH15, PIKFYVE, PPARG

Column: srep22172-s3.xls-Sheet1-Unnamed_7
Caption: Supplementary Table S5
Genes (77): SNCAIP, SDHD, SOS1, SFPQ, RABEP1, SOX10, RECQL4, RANBP2, KAT6A, SOX2, RELN, REL, RBM10, QKI, SOX9, RPL10, SDHAF2, SRC, RARA, SMAD2, RAC1, SMARCA4, SMAD3, RNF43, SMO, SPTA1, SEPTIN6, SH3GL1, RANBP17, SET, SOCS1, SRSF2, RPN1, RPL22, RIMS2, SDHA, SMAD4, RALGDS, SPOP, RUNX1, RBM15, SDHC, SLC34A2, SPEN, RUNX1T1, RAD51, RB1, SRGAP3, RYR2, RPL5, SMARCB1, SETBP1, SRSF3, SNX29, SSX2, RAD50, RAF1, SS18, RET, RPTOR, SMARCE1, SF3B1, RHOA, SBDS, RAD21, SLIT2, RNF213, SETD2, RAP1GDS1, SSX1, SLC45A3, SDC4, SS18L1, ROS1, RAD51B, SDHB, SH2B3

Column: srep22172-s3.xls-Sheet1-Unnamed_8
Caption: Supplementary Table S5
Genes (74): TRIM33, WIF1, TAF1, TLX3, TAF15, WT1, TFEB, TGFBR2, SYNE1, WRN, TCL1A, VTI1A, TCF12, TRAF7, TBL1XR1, XPA, TRD, TSC2, SSX4, UBR5, TFRC, TCF3, STAT4, TPM3, TFE3, SUFU, NSD3, TOP1, TET2, TPM4, USH2A, NSD2, TRIM27, TRRAP, TNFRSF17, TCF7L2, TPR, TAL1, TFG, TAL2, TFPT, VHL, TP53, TTL, USP6, TCEA1, TRIM24, TERT, STAT3, TRIP11, WAS, WWTR1, TNFAIP3, CCN6, U2AF1, TBC1D4, STK11, TLX1, HNF1A, SUZ12, THRAP3, XPC, TSC1, TNFRSF14, VEGFA, TRB, TSHR, STAT5B, TRA, TOP2A, SYK, SYNE2, STAG2, TMPRSS2

Column: srep22172-s3.xls-Sheet1-Unnamed_9
Caption: Supplementary Table S5
Genes (15): ZBTB16, XPO1, ZNF521, ZNF384, ZBTB2, ZNF536, ZMYM2, PATZ1, YWHAE, CNBP, ZNF217, ZBTB18, ZRSR2, ZNF331, ZNF703

Column: srep22172-s2.xls-Sheet1-Unnamed_5
Caption: Supplementary Table S4
Genes (48): RTN4RL1, OR6K3, KIF2C, SH3PXD2A, UBAP2, ANKRD30BL, ZNF730, MTUS2, AIM2, KSR2, TDRD7, NEO1, CNTNAP4, VPS13B, PASD1, CDK16, OVCH2, NLRP14, OSBPL6, PCDHB7, OR6Y1, SERPINI1, VPS13C, NEK5, FKBP9, ARHGAP26, TMEM65, KNSTRN, SETX, SORCS1, RASIP1, KAZN, ABCC9, LANCL2, TTN, SENP7, ZNF208, GAPDH, DISP2, H2BC9, IDH3G, PCDH7, SON, SCN7A, CLMN, B3GNT6, DMRT2, ZKSCAN2
